Paper: PMC8090939
Source: Rummagene, which extracts columns of genes from supplementary tables. Genes are given as human symbols even where the study used another organism, and not in the table's order.

Column: IAI.00707-20-s0002.xls-3hr_ST_GO_pathways-Unnamed_1
Caption: Supplemental file 2
Genes (954): ZNF670, LMNB1, MMD, RFFL, PDK4, NREP, PITPNB, EXTL3, TMEM101, OSGEPL1, ARHGEF39, RAP1GAP, CRY1, CAP1, PATZ1, MINDY4, SHC3, EREG, ARL4D, NEURL3, BTN3A2, CEP57L1, ARHGAP23, TSNARE1, UNC119B, ACVR1, MYD88, RNF103, MTBP, ARRB1, MINDY1, PET117, TRIM59, NSL1, NCKIPSD, SLC30A1, MOSMO, MPRIP, ADAM17, B3GNT5, TSHZ1, ASF1A, RABGAP1L, RNASE7, ZNF839, GNE, RHPN2, SLC20A1, TANC1, EPC2, PLCH1, EVI2B, TPM4, CSRNP2, MSRB1, MCF2L2, ANKLE2, SETX, TLX1, MAFA, CTTNBP2, TOM1, TRIM47, CLDN1, PPFIBP2, DIAPH1, ARHGAP21, KIF15, IL24, CILP2, F2RL1, GLYCTK, C11orf71, SLC19A3, TNFRSF1A, ARHGEF10L, ZNF862, MYADM, KLF4, CGB5, PMS1, OXSR1, GTPBP2, SLC24A1, BAIAP2, MOB3B, CRB2, RCCD1, GPANK1, SCYL2, C17orf58, SHROOM2, CENPC, MGLL, APOL4, CEP68, ZNF488, PIGA, R3HDM4, RASL11A, ARHGEF2, EPN2, FARS2, SFN, SLMAP, TES, ITPRIPL2, TM4SF4, DENND5A, SLC25A24, ERG, CENPF, GSPT1, VASP, GPATCH1, TSC22D2, TOP2A, EPHB3, ARL6IP5, SMURF1, RNF19B, WWC1, SLC18B1, PPT2, E2F2, UPP1, CDKN2B, CHST15, TNFAIP1, MXD3, PNP, FBXO39, ZNF786, KIAA0040, RAPH1, IRX5, ULBP1, SACK1G, MCM3, ARHGAP31, TOR1AIP1, CX3CL1, PRNP, KCNK5, SIRT1, SH3RF1, FITM2, C5, JOSD1, USP30, ZNF335, MYO1E, IFNL2, DOT1L, SLC12A4, ADIPOR2, FSCN2, NFE2, PHC2, UBASH3B, PNKD, SIRT4, CHORDC1, MMP3, EFNA2, AASDH, PROCA1, DLC1, ITGB1, KCTD21, SKP2, ASPH, KDM1B, CCDC120, TRAF3, LIPE, ACTMAP, BICD1, CD58, MYRF, ARID3B, SENP5, ALDH1B1, MAP1LC3B, ANXA5, TCF24, TRIM16, ZFP14, CYBC1, KIF2C, MXI1, KCTD10, OGFOD2, ZNF502, TRAF1, SEC24A, NFKB1, NUDT7, LRIG1, IRF8, SLC45A4, RGS2, CCNG2, NSUN7, IQCJ-SCHIP1, TRIL, DEPP1, KRT34, SKI, DESI2, NWD2, TOP1, GPRIN1, CETN3, KLHL18, ZNF446, ZNF462, STX11, CHD2, ASB13, SIX5, WWTR1, NOL4L, NIF3L1, SLC11A2, CSNK1D, NBR1, LIPT2, ICAM1, STK17A, SRGAP2, HMGCS1, FEM1C, ING4, SPSB1, ZSWIM9, BACH1, CDKN2D, RPA2, PXMP4, BARX2, MISP3, MTURN, BTF3L4, CCDC93, KCTD18, HENMT1, KBTBD3, CXCL9, RNF113A, DDX21, TRIM40, CARD8, MAMLD1, IFNE, MPHOSPH9, FAM171A1, THSD1, PTPN21, DNAH17, RAB7A, ACTR3, HERC4, KLC2, BCL11A, EEF1AKMT3, ANKZF1, TRADD, COG1, AURKA, C6orf163, SEC14L2, KRT16, BAIAP2L1, AXIN1, FBLIM1, HOXA10, NFIB, NPC1, MCEE, KCNF1, ASPM, TMEM37, SLC9A2, COASY, AGFG1, RBPMS2, SLC7A11, RSAD1, PNISR, TESK2, PRKAB1, IQSEC2, IRF2BPL, DLGAP4, CRLF3, DHRS13, PPARD, FHL3, RILPL2, TDRD3, NUDT16, TNFRSF11B, CDK2AP2, SESN2, ERBB2, SHB, ERRFI1, RAP2B, ZMYM3, RTN4IP1, ASAP1, CEP162, DIO3, CLK4, JADE1, NUMA1, RNF128, POT1, PVR, MDFI, B4GALT6, SFR1, CDHR3, VPS37B, TXNRD1, STRN3, ACBD4, FSTL4, DEDD2, BAK1, ISCA2, ATOH8, NADK2, TMEM92, GABRE, ATG4C, BBS4, TUBB2A, TCFL5, MLLT3, PPP2CA, OSBPL2, TOR4A, STC2, SMPD1, PSRC1, LPIN1, MTFR1L, TRIM29, CSTPP1, TPMT, TRIM34, FJX1, NEIL2, FBXL5, FBXL16, CLDN6, IRS2, OARD1, TAF1A, TMEM223, EAPP, ZBTB43, NEK2, POLL, CHST7, SOX8, BTBD8, SLC35F2, TTC23, GCNT3, PTPN6, RPRML, GIMAP2, TMEM42, GJB1, SERTAD2, HOXC6, IGSF9B, STX19, SLC25A42, DLGAP5, EHD1, ARHGAP19, PDP1, ZNF362, CLCF1, PRUNE1, SLC41A2, HOXA9, ERBB3, BCL10, HOXB8, PCDHGA1, HOOK2, MXD1, EMC2, PPP3CC, SPTLC3, NLRX1, RNF111, LPAR5, ABI1, SAMD13, LPCAT1, RBM25, SERPIND1, INPP5B, WDHD1, CHAF1B, CSF1, SH2D1B, SYS1, ST3GAL4, CBARP, RFC4, TAGLN3, CEP192, NEIL3, ILDR1, ARHGEF18, GET1, FLCN, IGFLR1, CHPF2, KLC4, ERCC5, DUSP14, NSUN6, ABHD4, CEP63, UGT1A1, CDR2, IL1B, MARVELD1, KBTBD4, ZNF837, ZFAND5, TTC8, C12orf60, PIGBOS1, MAP7D1, NDC80, KIT, CARD14, PNMA1, HS3ST1, ORC1, PAFAH1B1, ANKS4B, POLA2, STK10, CENPVL2, LRP5, PLEKHG6, MAPKAPK2, JMJD1C, KRR1, MSANTD3, NGEF, NRROS, KIZ, RLF, CCNJ, TPX2, RXFP4, LIG4, RPP25L, ZC3HAV1, CSTF2T, STARD5, ZNF680, CREB5, TMEM217, PSKH1, AKIRIN1, TUBB2B, PRDM11, FSIP1, FAM131A, NOCT, NTPCR, PGAP6, TEDC2, SEC14L1, LNX1, C14orf93, CLRN3, LZTFL1, TARS2, ANKRA2, SCG2, AP2B1, RIN2, CCDC61, ORAI3, KCMF1, CDC42EP3, EHMT2, MTERF2, CERK, TMED7-TICAM2, NR1H4, ADORA2B, TMEM41B, MYPOP, EGFR, JKAMP, NHLRC1, RNF135, CDC14A, MRTFA, VCL, APLN, PPFIA1, KATNB1, LRRC10B, TNNT2, UBE2T, IFNL1, ABR, POU2F3, F3, ACACB, PRDM8, ENTPD7, IFT70A, TRIM8, SLC20A2, GPSM2, IL1RAPL1, RIPK2, SMURF2, HDDC3, ARHGEF17, CEMIP2, CHRM3, RHOF, RNF26, GPC1, TMEM184A, SGMS2, PXN, MTFR2, AKIP1, PRSS36, CACNB2, SACK1H, DLX2, PDCD4, MED20, IHH, RETREG1, NUF2, PLK2, SRXN1, RMI2, NEIL1, TUBAL3, SLFN12, DTL, GPR17, EFNB1, APLF, RAB40B, PPP4R1, AMACR, CRACDL, TBC1D3B, CYP2U1, TRIM35, MEIS2, ZNF652, SLC3A2, ATOSA, C11orf96, SIPA1L1, SPHK2, SEPHS2, CABP7, TEC, HPDL, NAV3, SH3TC1, ARMCX5, NAB1, UBQLN1, KIF22, MICALL1, TGFB1, LOC102724023, DNAJB5, BUD13, TMEM229B, SAMD12, PAAF1, GLT8D1, SYTL4, ALDH1A3, C2orf92, RPUSD3, HOXC11, NDEL1, TICAM1, B4GALT5, MAP3K10, REPIN1, ZBED1, SKOR1, IL11, PRDM1, THEM6, FAM107B, IL4R, HOXB7, CENPVL1, GDPGP1, CCDC7, C17orf100, SACK1E, ZNF630, CXCL16, IL18, DEPDC4, SGK1, PTP4A1, TC2N, KIFC1, ANG, AMMECR1L, ZNF595, METTL15, GJC1, SOX12, ALPK1, FBXO32, SCAMP5, MCM2, MICAL2, FBXO11, RABGEF1, RWDD2B, COG4, PDE3A, EFNB2, CARD10, RASSF8, LNP1, HSPB8, BRCA1, NPIPB3, FAM241A, TESK1, DHRS3, CLN8, KANTR, DLL4, CNTRL, CD200, CISH, AIFM3, RASA2, SWAP70, PLEKHG7, GPR153, PTPN3, FZD5, DTX4, MAB21L4, CDCA3, FRMD4B, ZNF266, HMOX1, GPRASP2, PTAFR, EIF2AK3, NUDT6, DEPDC1B, CDC42EP2, SPR, NABP1, PRR12, TK2, EHHADH, MKS1, CENPQ, HIRIP3, MAGEF1, SOCS2, SLC45A1, VSNL1, ARHGAP29, PRR3, STON1, BTG1, ATG10, CA8, SLC16A14, ARAP1, EZR, B4GALT1, AJUBA, LRRC8C, KLHL27, PSEN1, MIS18BP1, EPHB4, MAP2K4, PANK1, LRSAM1, AREG, SBNO2, FOXO1, DACH1, ARHGAP18, ZDHHC18, LAMA2, PPP2CB, HAPLN3, DUSP16, MDC1, POC1A, IFT38, CFAP69, ST6GAL1, SDHAF4, RELT, RHOQ, OSR1, KANK1, SORBS1, LAT2, UNC5CL, ASAP2, RESF1, CYTH1, CAMSAP1, CDC50B, LGR5, ICOSLG, NYAP1, TFE3, UGT1A3, CHRNA9, CFLAR, XYLT2, HYLS1, SNRK, NLGN3, KDM4D, TNFRSF11A, PAQR8, CAD, TNFRSF12A, NIPAL3, PDSS2, ZNF398, AGFG2, RND1, RAD54L2, SEMA4G, SLC38A12, OR2A5, KMT5A, HRH1, C9orf152, PPFIA3, SOX13, SLC10A3, CBR4, COQ5, B3GALT5, ZYX, KAT14, CDX2, ZNF22, LPAR2, NOD1, SPOCK2, HNF1B, ELP4, MANSC1, MAP2K3, EID3, CRK, CDC42SE2, ZSWIM6, ATR, AKAP14, FRMD8, IGFBP1, ODF2L, OTUD1, KIAA0586, GRB10, MMP25, TXNIP, SMOX, LIMK2, HOXA4, THRA, EME1, NPAS2, XKRX, TPRG1, RRAGC, MTCL1, DAPK1, THNSL1, PAX6, TYSND1, PLIN2, TUFT1, DENND2B, CCDC122, BCAR1, TCF7, SH2B3, PUS10, ASGR1, LURAP1L, C11orf91, CDPF1, ELL2, FAM117A, TRPV3, LRRC61, TNFRSF10B, BLM, WTIP, KCNK10, RRAD, PTPN12, SORBS2, GNA13, PEAR1, TCEANC2, DUSP7, VEZT, BTNL3, CHEK2, SMAD6, RTL8B, DLL3, FAM53B, MOSPD1, SLC22A23, KIF26A, AFMID, PLAT, RASAL1, C21orf58, PLEKHM3, FAM110C, KLHL26, IL1A, EPHA1, H2AC11, PEX6, MTRES1, ERN1, C6orf132, THBS1, PNPLA1, KIF11, ARID5B, ATXN1, GATM, DUSP8, FERMT2, LDLRAP1, PRIMPOL, RUMY4, AKAP9, E2F1, FBXO3, HOXC12, EFCAB7, SPAG5, TRIQK, CTNNB1, ENTR1, KPNA4, SQSTM1, PDE5A, ZNF674, CCNA2, TNS3, RAB17, ZNF717, GPRC5A, PDE4DIP, LAD1, PPM1H, WDR1, SSTR1, LPAR6, CPT2, RNF183, OXGR1, CELSR2, CORO1C, RECQL5, COQ9, GLI4, RAB22A, ERF, CCDC28A, DEFB1, PMP22, HMGCL, ARL14, ZFP69B, CCDC121, TSPAN12, CBY1, TMEM129, TRNP1, RPA4, UBE2D1, ASCL5, EMILIN1, GUCA2A, ELOVL5, SMAD3, PXYLP1, C11orf52, ARL8A, BUB1B, COG8, C2orf68, GJB2, DLX6, USP42, EIF4E, ANKRD30B, YWHAZ, DUSP19, PAX8, DTNBP1, GRAMD1C, HOXA1, RCOR1, CSRP1, RAP1B, FOXL1, SAMD8, TOB2, ATPSCKMT, HOXA7, WT1, KDM6B, MFGE8

Column: IAI.00707-20-s0002.xls-6hr_ST_GO_pathways-Unnamed_1
Caption: Supplemental file 2
Genes (295): AS3MT, RCAN1, WDCP, PNPT1, ZFP37, CASP1, FGL2, IL27, SKA2, ANXA9, SLC16A2, CHST14, OGFRL1, FUCA1, NDRG2, SEMA3A, TSPAN33, ART3, ARHGEF4, PNPLA4, DOCK5, PLEKHH3, RORA, HSD3B7, NIPAL2, SNRPA, SPACA9, FUT3, CDH24, CDHR2, CD83, FGF23, HMGCS2, CENPU, PROM2, FAM241B, PGAP2, NFATC4, SNTA1, FAM171A2, SP8, ADM2, SGK2, IMMP2L, NRGN, DST, MRAP2, CITED2, FCHO1, CC2D1A, SLC25A1, TRIB3, PRX, MET, HYKK, RNASE6, C1QL4, NR3C1, CDK18, ANP32E, C15orf62, DIPK1B, ECH1, TMEM107, ACY3, MMP28, ABCC6, WIPI1, INPP5J, PIK3R2, CDC42EP5, ERO1A, PPP3CA, DYNC2LI1, FADS3, TAF7, SMTNL2, CIDEC, MYO18A, IDH1, HAAO, PCOLCE, ALKBH6, TMC1, OPTN, KCNJ3, GRHL3, TSPAN6, POLR1B, GSPT2, FAM184B, NAPEPLD, AKR1C2, SLC1A4, IGFN1, ETV4, COBL, ZBTB32, PRXL2A, KANK3, HADH, SLC27A2, HILPDA, DNTTIP1, MERTK, RADX, NASP, TM7SF2, ASTN2, MAGED1, EPHX2, SAXO5, RNF130, RASL10B, HELLS, LTA4H, RNASEH2A, C5, OCEL1, CAPN5, THOC6, C1orf21, PSTPIP2, PDE6D, FBXO36, OAZ2, PDZK1, PCTP, TSC22D3, NAAA, CCN3, FAM131C, TNFSF13, CDA, AQP8, HSD17B11, ADH5, FLOT1, AP4B1, MACROH2A2, TMEM39B, CHD3, PROB1, PLAGL1, LRRC23, WFDC2, NLGN2, DEF6, LRP1, CIRBP, RNASE1, SPATC1L, ZNF358, SH3BP1, RNF39, NFAM1, PITPNM2, NUTM2A, MOSPD3, CCDC9, PADI2, TNFRSF13C, BACH2, DLX4, ZNF823, SIPA1, SLC37A4, APOBEC3C, MAOB, TMEM150A, TPST2, GIPC2, ACD, GSTM4, S1PR2, FER, GALNT12, TMEM270, CADPS2, DYNC1I1, MCOLN3, SOD3, SLCO4A1, ASAP3, ITGA9, AQP5, TMEM98, IMPA2, TIMP4, PGM1, ASF1B, FANK1, SNN, RUSC1, ACYP2, RSBN1, PHGDH, GULP1, CCDC149, DTNB, SMARCA1, ALDOC, LGI4, OGDHL, CYFIP2, INAFM1, PHF10, SYNE2, GBP5, LARGE2, PRSS16, NQO2, KNTC1, BRME1, QPRT, FCGR2A, CD302, REEP6, CEP70, AKR1C3, NRM, SLC9A3, TCF7L2, CKB, JDP2, KLK14, MCM6, PSPH, NOTUM, SDR16C5, NDRG1, ACVRL1, FTCDNL1, CCNE1, SPRY1, GPR143, PCK2, CHAC1, PRRG1, ENTREP3, TMEM106C, ACADS, TCEA3, RBKS, FRMPD3, ACOT2, POLR3GL, EGLN1, ASB9, DRC4, OVGP1, KLC3, GPC4, CRAT, CCSER1, GDPD5, RBMS1, ADGB, DMC1, TNIP1, TENM3, OBSL1, HMG20B, HLA-DMA, JMJD7, ACP3, RHEBL1, ABCF2, NHERF1, VILL, LXN, SULT1A1, SLC2A4RG, DSC3, EFCAB11, TFDP2, PPM1K, FBP2, ZBTB18, BCAS4, WNK2, MIMS1, THBS3, CTSH, CLDN34, IRF2, MBD6, POFUT4, ATN1, RASSF4, PITPNC1, STIM2, ATP2B4, TSEN34, PCSK9

Column: IAI.00707-20-s0002.xls-24hr_ST_GO_pathways-Unnamed_1
Caption: Supplemental file 2
Genes (192): RASGEF1B, ARL5B, KBTBD6, C5, BTBD19, ARG2, FCMR, CHURC1-FNTB, OLFM4, GPR3, ZNF223, DUS3L, TNS1, ARL13B, TRIM5, ZFYVE26, XAF1, MKX, MMP13, KBTBD7, SMIM3, TTC33, SYT1, SLC2A3, DHRS2, SARS2, NDRG4, EPSTI1, PLOD2, NEK7, GRIP2, PPRC1, MSANTD4, DOCK3, COL17A1, LBH, LYPD1, ZNF827, ZNF197, DEFA6, SELENOP, ZSWIM3, SPINK4, CDK10, FGFR3, SLF2, ZNF550, NKD1, CBX6, CDHR5, THEMIS2, TSPOAP1, CDK11A, SOCS3, YBX2, ALOX5, BTC, TRIM11, RAB23, SLCO1B1, ZNF490, IFI16, MISO1, CYSTM1, CYP4V2, FPR3, NUB1, CREB3L1, ADM5, GPR37L1, DTX3L, PHLDA2, LYZ, IFI44L, DSG4, MVK, ALDH1A1, STS, ABCA13, CUZD1, ZNF610, OAS2, NHLH1, TLR3, KCNG3, SLC17A4, RRS1, ZNF627, SLX4IP, ZNF616, OVOL1, AMH, FAM234B, ZNF572, ZSCAN12, TLNRD1, RNASEL, SPDEF, ACO1, CHGA, TRIM69, NT5C3A, DEGS1, STC1, CLCA1, NWD1, ELAPOR1, TBCEL, ZNF224, NT5DC2, TIMP2, CALHM5, KLK12, GALNT4, HEPACAM2, ZNF691, KIAA0319, TIMM44, TRPV1, ZNF606, SAMHD1, NEURL1, PRKG2, HYAL3, ZNF385C, SESN1, CACNA1C, GABARAPL1, ADAMTSL2, SLC2A12, ATF6, ASMTL, YEATS2, PEX12, JUND, DYNC2H1, COQ10B, ACAT2, MAT2A, ADAM9, SLC4A11, CTSL, PRRG4, OTX1, ZNF182, FBXW9, L3MBTL3, ZKSCAN3, CYP4X1, PNMA2, SLAMF6, HSF4, BRSK2, LGALS9, RNF126, BBS10, ZNF575, SEC14L4, BEX2, LRRC66, SPATA2L, FGFR4, SERTAD1, PPP1R3B, PLAAT5, MAFK, CFB, CTSS, ATXN7L2, NATD1, ANXA6, TRIM6, TLR4, CEMIP, HOXD10, TNS4, FYB1, CALB1, VLDLR, MAPK8IP2, AKR1B10, NME4, SP110, TRANK1, MAP3K1, EMP2, MYO15B, CRYM, EPHX4, LRP4, SFXN3, STAT2

Column: IAI.00707-20-s0002.xls-3_6_hr_ST_GO_pathways-Unnamed_1
Caption: Supplemental file 2
Genes (558): AHNAK, BRD3OS, ALDH3B1, YPEL3, SERPINE1, FBP1, ZNF821, KLF5, ATG16L2, PBLD, SLC29A4, SCML2, SPNS2, AK7, HRCT1, PAQR5, SEMA4B, ARHGEF19, ITGA3, MAP2K5, VWA7, MMP10, ZDHHC1, DUSP9, GJA3, REPS2, HAS2, SYT12, FMO5, CYP1A1, PHF7, PEA15, SNX9, SLC39A2, KAZALD1, SPOCD1, DCLK1, CD55, TIMD4, SH3BGRL3, HTRA1, TMEM139, RAB3D, ADGRB2, GLS, GDPD1, GDA, PTGES, CRIPTO, ACOT1, PISD, PSIP1, FLT1, SLC2A1, RAD9A, OAF, ARHGEF9, DDR1, IL33, AZIN2, C6orf141, SOWAHA, CEP76, FZD2, PEX11G, CEACAM1, DUSP4, LAMB3, S100A16, LSMEM1, ITPRID2, ARHGAP24, GK, SH2D5, RASGRF2, PLLP, SLC6A4, NTAQ1, GAS2L1, PRR5L, HKDC1, BMP2, RBBP8NL, LZTS3, ARHGEF40, PDK3, GRTP1, MAP4K4, STAMBPL1, ZNF404, STX1A, FN3K, ELP5, SEMA7A, INPP1, RAC2, CCDC71, ARHGAP26, PLCD1, TNFRSF21, FGF2, IFFO1, SPTBN5, ISX, ZNF697, RNF157, IL13RA2, PLEKHA7, SFT2D3, PIK3CD, DRC10, TM4SF19, RAB37, GPR15LG, CORO2B, LGALS7B, PEX2, CCHCR1, NRIP3, ZBTB22, LYRM9, MAP2K6, DNAH3, FBXO16, ANKRD40CL, NFKBIZ, GAL3ST4, AGO2, PLA2G4E, LRRC20, PRIM1, CLMP, URAD, PLEC, TPST1, RMDN2, EEIG1, PTPRO, KLF11, ADGRE5, SUOX, VPS37D, COL9A1, NR0B2, NMRK1, AKAP12, WNT7B, IL1R2, PDLIM5, RLBP1, PTPRH, IGSF9, PLIN3, PI3, CYP39A1, BDH1, B3GALT4, PAOX, RIT1, PRELID2, CDCA7, ZNF503, FLNC, IRAK2, ERCC2, PCYOX1L, CPNE5, RFXAP, EPN3, WNT11, MAGEE1, SYNM, CLMN, CA2, PLEKHG5, HCN3, LYST, TMEM43, BZW1, ABLIM2, AJM1, PIGZ, ANKRD9, BMP6, PPM1M, LMTK1, ARRDC4, RIOK3, STK40, KRT17, CCNYL1, SH3BP5, TIMP3, WDR76, HAUS4, HK2, PRXL2C, COQ8A, MUC2, MBIP, RWDD2A, KANK2, ZC4H2, TDRKH, CAPRIN2, KIF12, ONECUT3, HEYL, ULBP2, AKNA, NTSR1, TRIM36, MUC5AC, COL4A2, RASGRF1, SLC26A3, IP6K2, PMM1, UMAD1, C11orf86, FSTL1, SPC25, RHBDF2, NUPR1, NOXO1, CAB39, BCL2, TTBK1, LAMA4, ZDHHC14, KLHDC3, ANKRD22, RORC, LRP10, C1orf115, N4BP1, TOMM34, SERPINB8, PADI1, PLB1, DEGS2, DPY19L1, CBX7, CALB2, BMF, TFF1, SPMIP4, C5, BOLA1, ANTXR2, ANKRD37, CHMP2B, NPTX2, HNMT, DSN1, CDKN2C, CREB3L4, C17orf113, TMC7, TMEM218, DNASE2, ALAD, NPIPB4, PCGF2, TMEM9, SGPP1, GSDMA, FNDC10, ALOXE3, CDCA7L, C3orf52, PELI3, PHKB, EDN1, ANKS6, ATG16L1, CFTR, PFKFB3, NPIPB5, NRP1, OTULINL, PPP1R18, PAQR4, TRIM45, SNX21, TMEM187, ANKRD10, SPAG9, TRIM31, GPR75, CLDND1, USP53, ABCB1, STON2, GAREM2, AQP3, ZNF69, DHRS9, TSEN2, ECE1, NMT2, IL1R1, NFKB2, SYNE3, GLIPR1, FLYWCH2, IL2RG, RHOC, C2orf72, PPL, GRAMD2B, LMO7, PACSIN3, IL6R, ITGA6, RIMS3, H1-10, CHRM1, PDLIM7, CLN3, TMEM200A, MYPN, SDCBP2, ABTB2, MPO, RTKN2, PFKP, EHD4, CAVIN1, MAST3, ANXA1, PIDD1, CDCA4, SERTAD4, PRSS22, JAK2, MTA3, CCDC183, BEGAIN, RPGRIP1, GPSM1, EMP3, LPXN, APOBR, ZNF559, LCP1, TM4SF1, FCAMR, MMP1, LDLRAD3, GRID2IP, KIRREL1, LINGO3, WFDC3, DOC2A, TUBB6, CCL3, ITGA2, SLC6A20, TNC, LIMCH1, ATP2B1, PDK2, ID4, KCNAB2, DKK1, ZNF665, IFT74, DUSP10, TMEM125, CDC25C, ZNF367, TSC22D1, PBXIP1, KHDC4, CD59, LYPD3, EHD2, ADA, MID1IP1, NOC3L, NHERF4, BDKRB2, ABCB9, TAGLN, DEPTOR, AGTRAP, GPAT3, TTL, PLCD3, PGCKA1, GJB4, LENG9, GPR55, CNGA1, COL5A3, DACT2, GJB3, LPCAT4, CLMB, PALD1, KRT75, SERPINB5, DDR2, TNFRSF9, REEP3, KCNV1, NCF2, HOXB13, MYC, SIRT3, PPP1R14D, SYNPO, NEURL1B, LRRFIP1, SDC4, SEMA3B, SPC24, GEMIN8, PAPLN, GAREM1, MALL, SDCBP, SHC4, DNAL4, STOM, CLDN12, PLXNA3, NACAD, SAMD4A, MB21D2, TINAGL1, ANO1, PRRT1B, ZNF608, OR2W3, PHLDB1, CRABP2, FURIN, NIPSNAP1, LRRC45, GREM1, UNC93A, BCO1, SNX25, UNG, RAB10, SLC26A2, IRF6, FHL2, OXER1, HHLA1, KLHDC2, SLC35G2, GPRIN2, IFRD1, ANXA2, OASL, ARHGEF3, CEP170B, BMAL2, SPIRE1, DBP, HAS3, RTN4, HOXC4, MMP11, TNFAIP8, HMGA1, ZNF184, UCP2, WBP1, ASRGL1, GNB5, SHMT1, NPFFR1, RAB27A, SLC7A7, FOXA2, PCYT1B, WNT9A, ETS1, S100A3, PIGV, EML6, ABHD3, MSX2, ACHE, NLRC5, AKAP7, PRUNE2, THSD4, N4BP3, LDHD, SEMA4D, TJP1, PRDM10, SLK, IFNGR2, ATP23, JAG1, CARD11, SBK1, KLK7, POU2AF3, PAIP2B, ARAP2, BATF2, RP2, MYEOV, LCK, USP31, ABHD2, CACNB4, KRT20, TEF, SLC25A45, ADRA2B, UTP3, DDB2, ZNF444, CD1D, VAMP2, C17orf67, S100A2, SPHK1, ISG20, TONSL, HIVEP3, ZNF138, C2CD4A, MYH15, STRIP2, SERPINB2, B4GALNT3, IFNGR1, MOGAT2, VGF, PARD6A, PPP2R5B, LONRF3, CAPN2, ZCCHC24, PTP4A3, JPH1, ARVCF, ZBTB12, PLEKHS1, ACP6, FGD3, MEGF8, KCNK1, RNF208, SLC35E4, SOD2, STXBP6, TESMIN, KLHL21

Column: IAI.00707-20-s0002.xls-6_24_hr_ST_GO_pathways-Unnamed_1
Caption: Supplemental file 2
Genes (128): CPS1, GGT1, TMCC1, RHBDL1, GAS6, GALNT10, KLF16, DNAJB1, SOWAHC, GALNT5, TMEM8B, SLC25A33, FAM13A, ZBED8, SPRY2, ZBP1, MAFF, APOL2, CAV1, EGR3, C5, PHETA1, TRIM22, ARHGEF38, IFIT3, ZKSCAN4, PTPRR, GADD45A, RUBCNL, PPFIA4, ZNF628, RGL2, IDI1, LAMP3, PPP1R15A, ZFP36, GABRA2, HBEGF, SAMD9, CMPK2, REC8, CYLD, FOSL1, CDHR1, LDLR, CLIC5, SNAI1, MYCN, MLXIPL, CCNL1, ZNF449, CACNA1H, CRYL1, PLK3, FOSB, TMEM140, IFIH1, RNF213, SLCO5A1, SELENBP1, LIF, TMEM52, DHRS11, NR1D1, MCL1, RASD1, PARS2, FBXL12, RHOB, ACTA2, PLA2G3, JUN, PLEKHO2, KLF2, APOL1, HERC6, RASSF6, ADH6, SP140L, PIK3AP1, LGALS2, GBP1, EPHA2, DUSP1, MTUS1, GDF15, ITPKC, IER3, YY2, NUAK2, INSIG1, IFIT1, PELI2, SLC16A3, SREBF1, FAH, OTC, LGR6, YRDC, ATF3, RASGRP3, CSRNP1, MIDN, SPRY4, CDKN1B, USP18, BBS12, ENO2, TIPARP, P2RY11, KDM3A, ADGRF4, ZNF2, SAMD9L, EDAR, PNLIPRP2, BCL6, KLF9, RNF223, PPARGC1A, PARP12, FDFT1, CDKN1A, FABP2, ACSS2, DEFA5, DUSP6, EGLN3

Column: IAI.00707-20-s0002.xls-3_6_24_hr_ST_GO_pathways-Unnamed_1
Caption: Supplemental file 2
Genes (139): TCIM, KREMEN2, GPRC5B, WARS1, AIM2, CCN1, BIK, SHH, CYP3A5, TFAP2C, BTG2, LAMC2, PHLDB2, KRT80, TNFSF9, PNRC1, MANSC4, ZNF784, PXDC1, PLD6, BMP4, ADH1C, SRSF5, L1CAM, CEACAM6, TBX3, INSM1, DSC2, GYG2, RAB20, LRRC26, SLC22A3, EGR2, DAPP1, G0S2, RHCG, COL9A3, RBBP6, KLF10, FRMD5, CEACAM5, ARRDC3, ID3, IGFL4, LAMA3, JUNB, EFNA1, RSAD2, SPATS2L, ADM, RIGI, MOAP1, SMCHD1, CAPN8, BIRC3, HES1, NEDD9, KCNH8, MAP3K8, BLZF1, HDAC9, CXCL11, ZC3H12A, EGR1, ANGPTL4, TRAF4, BTNL8, KRT6B, CD109, ARL4C, OAS1, KPNA7, ABLIM3, FOS, ID2, MAOA, ID1, IDS, PER1, ANXA13, ZNF408, ECM1, CD68, DUSP2, AXL, NFIL3, ADGRF1, TNFAIP3, C5, NEUROG3, SERPINE2, PCYT2, IER2, CCN2, TIPE1, PGM2L1, PLAU, ADAM19, EMP1, TMT1A, C2CD4D, CXCL8, AHNAK2, ST6GALNAC1, TRIB1, AMIGO2, PARP14, LIPH, KLK6, SMOC2, KCNE3, MYBPC1, NOS2, PDE9A, PNPLA8, CCNB2, ITGA5, DDX60L, TENT5A, RAET1L, CBX4, IL1RN, MX2, NR4A1, NRARP, CEACAM7, PRAG1, PDGFB, CXCL10, PGF, KLK10, DCBLD2, NT5E, PMEPA1, IFIT2, SERTAD3, TUBB3, AXIN2, RNF186
